Paper: PMC9281472
Gene lists read by software from the paper's tables and supplementary files (Rummagene). Names were converted to human gene symbols, whatever the organism studied; row order is not kept.

Column: Table_1.xlsx-positive_gene_1-ABO
Caption: The names of the repository/repositories and accession number(s) can be found in the article/ **Supplementary Material**  Click here for additional data file
Genes (409): MET, FUT3, MAPK8, REG1A, FAT4, USP9X, PPIG, AFP, CPOX, BIRC5, PUS1, NT5E, CCND1, CIB1, DLC1, PLAU, NDUFA2, DPAGT1, CLOCK, ING1, CD44, ALB, ID4, SNRPB, HMOX1, GKN1, RGS2, KLRC4-KLRK1, DECR1, MCM7, RRP1B, XRCC1, MT-CO2, CCL5, CEACAM3, PAX6, CYP2A6, ARL6IP5, NPM1, ARHGAP24, PDLIM7, AKR1C3, CDH1, RET, TNFRSF9, RPS26, JUN, CLN3, PMP22, SERPINA1, DDB1, KRT20, RPL15, CLCN3, ATP6V0D2, MAP3K6, PRPF19, PGRMC1, CDKN2A, HSPD1, FASN, LRRC3B, CLDN7, ACAD8, PTPRF, MRE11, PLCE1, DCBLD2, APOA1, RHOD, SOX17, ADRB2, FZR1, MAPK3, POLR1H, ITGA8, SERPINE1, FST, ENO1, CTNNB1, TFRC, TPM3, AURKB, PRKAA2, BRCA2, DHDDS, PIK3CA, CCT7, ALDOB, RPL13, KLRK1, ATM, L1CAM, CHPT1, NDUFV1, CTNND1, SERBP1, CASP8, MUC16, BIRC2, SCRN1, CTNNA1, DNMT3B, SNX5, ANXA7, PRKCB, RPS15, GZMM, PALB2, RBP1, KCNH2, BNIP3, VEGFC, CST1, TYMS, ACE, KLF6, PRDX5, APEX1, MSX1, EEF1A1, BLVRB, MRC1, URM1, EEF1A2, JUP, ANKRD36B, MLH1, HBEGF, TGFB1, GSTP1, ZNF654, PLIN2, M6PR, NOS3, ECM1, BMP2, IFNA13, ADIPOQ, ADRB1, IL6R, RBP4, MX1, GAST, HGF, SPRR2A, COL1A2, CD24, CLDN3, PPARG, SFRP1, DAP, MRPS18B, ACTC1, DNAJB4, IFNA1, MTHFR, CLDN18, PLPP1, PTGS2, ERBB2, GSTM1, MUTYH, MAPK1, COX8A, PGAM1, MSLN, FKBP2, RPS6, SNAI1, CTNNA2, ULBP2, CA1, CDKN1A, PER1, TFAP2C, KAT2A, PLCD1, PTEN, CDKN1B, TBX3, CKB, RPL6, KCNQ1, RRP9, CD28, XAF1, MUC2, TP73, MBD3L2, BMP7, ZBTB20, CDK4, ARFGAP2, DPYD, NBAS, HPGDS, PA2G4, IRS2, RPL18, POSTN, ALDH7A1, TMEM63A, DES, HSPA8, PPP2R1A, TUBA1C, MMP2, KISS1R, ADIPOR1, F2R, TWIST1, ZNF177, KMT2A, SOD2, MARK1, PTOV1, PTPRG, RAD23A, TRAP1, KRAS, DSG2, TNFSF9, EPHX3, FYN, ANXA5, PCNA, UNC5C, CASP10, IDH3B, ALOX5, GMPR2, CEACAM5, TNFSF10, GDF15, IL1A, ZNF593, HSPB1, MACC1, XRCC3, LGALS3, APC, IGFBP7, SPZ1, FCGBP, RPS19, STAT3, AHR, WWOX, ECD, THBD, EXOSC5, HRH4, EZH2, CXCL8, NOP56, GREM1, RANBP10, COPS7A, ECHS1, GLS, IL1B, CHFR, CA2, RARB, SELENBP1, CNR1, PPIC, MGAT5, NDUFS1, MDGA2, PROM1, KISS1, HIKESHI, TFF2, TIMP3, HRAS, GLI3, ZNF160, PSCA, MRPS11, TGFA, PRKAB1, SMUG1, PRR5-ARHGAP8, NAXD, RXRB, HNRNPL, GDNF, DSG1, PYCARD, IL1RN, MIA, TYMP, ERCC1, TGFBR2, DIRAS3, ALDH1A3, KRT8, ITGA5, CPSF1, PRNP, SYMPK, PRKAA1, TFF1, ABT1, NOTCH2, PDCD1, KMT2C, ERGIC1, TNF, GSTK1, PPOX, PLAGL1, MYC, FGFR2, CST7, BDNF, AREG, ZNF559, RMC1, CDX2, SERPINB2, SLCO6A1, SLC12A9, MUC1, EGFR, PSG2, CAV1, POLR3K, SLC1A2, TFF3, KLK10, UBXN1, MUC6, IRF1, MLF1, EBI3, FHIT, HTR1A, SMAD4, FABP1, BCL2L1, TAF15, MMP10, WDR46, ESD, CNPY2, MTSS1, BOP1, PER2, CTSC, GADD45A, TLR4, ERCC2, FGG, BRCA1, HOXA2, MRPL13, SLC16A3, PTPA, AGTR2, ROCK1, CDH2, FBP1, CYP1A1, CDKN2D, CYP4F3, DNMT1, RUNX3, SUCLG1, RHOA, FILIP1, WIF1, PDHA1, GGCT, RORA, ARID1A, TP53, ICAM2, PPIA, MSH2, RARRES1, CEACAM7, RAD51, MMP9, SLC19A3, SREBF2, IL32, MMP7, IL6, REG4, BID, IGFBP3, CHEK2, RNF43, CDH17, CTSL, FSD1, BAP1, UMPS, FAM168A, IL10, PREP, FADS1, KDR, RPS21, PHB1, MT2A
